Source: Rummagene, which extracts columns of genes from supplementary tables. Genes are given as human symbols even where the study used another organism, and not in the table's order.

Genes (5): CCL17 CD68 IL10 MRC1 CD163
Column: 12974_2024_Article_3058.nxml-Table_2-Unnamed_2

Paper: PMC10918977
